Source: Rummagene, which extracts columns of genes from supplementary tables. Genes are given as human symbols even where the study used another organism, and not in the table's order.

Genes (5): AKR1C1 AKR1C2 AKR1C3 AKR1C4 AKR1E2
Column: 1746-6148-2-28.nxml--Marker
Caption: SNPs identified in three of the five genes (AKR**1**)  Primers used for mapping and tissue-specific expression of pig AKR1C genesAKR1CL2AKR1C1AKR1C2AKR1C3AKR1C4SB89 microsatelliteSB90 microsatelliteSB91 microsatellite

Paper: PMC1586007
